Paper: PMC11187145
Gene lists read by software from the paper's tables and supplementary files (Rummagene). Names were converted to human gene symbols, whatever the organism studied; row order is not kept.

Column: 41525_2024_418_MOESM1_ESM.pdf-3-Ensembl_ID
Genes (20): ACKR1, CDKN2C, CSF2, DES, HSPB6, INA, INHBA, ITGB4, KLHL35, MAGEA6, MYH11, NEFH, PARM1, PHLDA1, PORCN, RNF212, STAG3, SYCP2, TBC1D3, ZFR2

Column: 41525_2024_418_MOESM1_ESM.pdf-3-Gene_symbol
Genes (25): ACKR1, CDKN2C, CSF2, DES, DHX16, HSPB6, INA, INHBA, ITGB4, KLHL35, MAGEA6, MBOAT7, MSH5, MYH11, NEFH, NOTCH4, PARM1, PHLDA1, PORCN, RNF212, STAG3, SYCP2, TBC1D3, XK, ZFR2

Column: 41525_2024_418_MOESM1_ESM.pdf-4-ENSG00000058085
Genes (24): AREG, CLEC3B, CNN1, CPE, DEFB1, ELN, GALNT16, HSPB7, ITGA3, ITGA8, KASH5, KDELR3, LMOD1, LOC102724428, MAGEA11, MEI1, MYO3A, PBX2, ROS1, SERPINE1, SMOC2, TDRD9, TMEM132A, ZNF541

Column: 41525_2024_418_MOESM1_ESM.pdf-4-LAMC2
Genes (28): AREG, CLEC3B, CNN1, COL11A2, CPE, DEFB1, ELN, GALNT16, HLA-DPB1, HLA-DQB1, HLA-DQB2, HSPB7, ITGA3, ITGA8, KASH5, KDELR3, LMOD1, MAGEA11, MEI1, MYO3A, PBX2, ROS1, SERPINE1, SMOC2, TDRD9, TMEM132A, XK, ZNF541

Column: 41525_2024_418_MOESM1_ESM.pdf-5-ENSG00000169282
Genes (23): ACTG2, ANXA8L1, DHFR, GATM, HMCN2, INMT, LARGE2, MAGEA3, MAOB, MISP, NELL2, PFKFB4, PGM5, PNLDC1, PTGDS, PTGIS, RAG1, SH3TC1, SHANK2, SLCO1B3, SORBS1, SYNPO2, ZBED2

Column: 41525_2024_418_MOESM1_ESM.pdf-5-KCNAB1
Genes (26): ACTG2, AGPAT1, ANXA8L1, DHFR, GATM, HLA-C, HMCN2, INMT, LARGE2, MAGEA3, MAOB, MISP, NELL2, PFKFB4, PGM5, PNLDC1, PTGDS, PTGIS, RAG1, SALL3, SH3TC1, SHANK2, SLCO1B3, SORBS1, SYNPO2, ZBED2

Column: 41525_2024_418_MOESM1_ESM.pdf-6-ENSG00000174175
Genes (27): ADAMTSL3, ATOH8, CYP27B1, DLGAP4, FSTL3, GPR153, IL1A, ITGA7, KBTBD12, KCNH2, KCNK3, LAMA3, LDB3, MMP10, PBX1, PC, PDPN, PLIN4, POPDC3, PPFIBP1, PRELP, PRRC2A, RIC3, SESN3, TDRD10, TGFBI, WNK3

Column: 41525_2024_418_MOESM1_ESM.pdf-6-SELP
Genes (29): ADAMTSL3, ATOH8, CYP27B1, DLGAP4, FSTL3, GPR153, IL1A, ITGA7, KBTBD12, KCNH2, KCNK3, LAMA3, LDB3, MMP10, PBX1, PC, PDPN, PLIN4, POPDC3, PPFIBP1, PRELP, PRRC2A, RIC3, SESN3, TDRD10, TGFBI, TUBB, WNK3, XK

Column: 41525_2024_418_MOESM1_ESM.pdf-7-ENSG00000139970
Genes (27): AOC3, BTNL9, C3orf70, CCN6, CFAP20DC, CPED1, DCBLD1, F10, FAM171A1, FKBP1B, FRZB, KCNS1, LAMB3, MAGEB2, MFAP2, MFAP4, MYLK, MYOM1, NFIX, NHS, PLAU, PMEPA1, PPP1R12B, PRUNE2, TM7SF3, TNFAIP3, ZFP28

Column: 41525_2024_418_MOESM1_ESM.pdf-7-RTN1
Genes (28): AOC3, BTNL9, C3orf70, CCN6, CFAP20DC, CPED1, DCBLD1, F10, FAM171A1, FKBP1B, FRZB, KCNS1, LAMB3, MAGEB2, MFAP2, MFAP4, MYLK, MYOM1, NFIX, NHS, PLAU, PMEPA1, PPP1R12B, PRUNE2, PTDSS2, TM7SF3, TNFAIP3, ZFP28

Column: 41525_2024_418_MOESM1_ESM.pdf-8-ENSG00000105290
Genes (26): ADCY5, AGPAT4, ALS2CL, AQP1, BNIP3, CCND1, DNAH2, EREG, F3, FSCN1, GJA5, HTRA3, IL1B, IRAG1, ITGA5, MOB3A, MPPED2, PIK3R1, SBSPON, SGCA, SH3TC2, SLC22A15, SLC39A14, SLC6A9, SORBS2, STS

Column: 41525_2024_418_MOESM1_ESM.pdf-8-APLP1
Genes (27): ADCY5, AGPAT4, ALS2CL, AQP1, BNIP3, CCND1, DNAH2, EREG, F3, FSCN1, GJA5, HTRA3, IL1B, IRAG1, ITGA5, MOB3A, MPPED2, PIK3R1, RPS9, SBSPON, SGCA, SH3TC2, SLC22A15, SLC39A14, SLC6A9, SORBS2, STS

Column: 41525_2024_418_MOESM1_ESM.pdf-9-ENSG00000278191
Genes (24): ACTA2, ADAMTS14, ADCY1, ARHGAP4, ARSG, BCAR3, CHIT1, CSMD3, FKBP9, GLS2, HMGA2, IL33, IMPDH1, MAPK4, P4HA2, PDZD4, PLN, RGS14, RNF128, SERINC2, TNS1, UGT2B17, ZNF239, ZNF367

Column: 41525_2024_418_MOESM1_ESM.pdf-9-CARS1
Genes (28): ACTA2, ADAMTS14, ADCY1, ARHGAP4, ARSG, BCAR3, CHIT1, CSMD3, DERL3, FKBP9, GLS2, HMGA2, IL33, IMPDH1, MAPK4, P4HA2, PDZD4, PLN, PSMB8, RGS14, RNF128, SERINC2, TNS1, UBD, UGT2B17, ZNF117, ZNF239, ZNF367

Column: 41525_2024_418_MOESM1_ESM.pdf-10-ENSG00000206208
Genes (23): ADAMTS20, AGAP3, ALDH1A1, GOLGA7B, GRIN2C, HGF, HIF3A, LIMS2, MAN1C1, MMP1, MYL9, NXPH3, PTHLH, PXN, RASL12, RND1, SASH1, SELE, SMOX, SPARCL1, TMEM63B, TMOD1, TMT1A

Column: 41525_2024_418_MOESM1_ESM.pdf-10-TAPBP
Genes (28): ADAMTS20, AGAP3, ALDH1A1, CCL14, GOLGA6L4, GOLGA7B, GRIN2C, HGF, HIF3A, HLA-DOA, LHX1, LIMS2, MAN1C1, MMP1, MYL9, NXPH3, PTHLH, PXN, RASL12, RND1, SASH1, SELE, SMOX, SPARCL1, TMEM63B, TMOD1, TMT1A, XK

Column: 41525_2024_418_MOESM1_ESM.pdf-11-ENSG00000198563
Genes (26): ABCA3, AFF3, BAIAP2, DKK1, EFNB2, FRY, GFRA1, KCTD11, KRT17, LMNB1, LRRN1, MANSC1, MCM5, PAQR5, PDK4, PSMD13, RGS5, SDHA, SEMA3A, SEMA3C, SSH3, STX1A, TLE2, TM4SF1, TNXB, USP43

Column: 41525_2024_418_MOESM1_ESM.pdf-11-DDX39B
Genes (27): ABCA3, AFF3, BAIAP2, DKK1, EFNB2, FRY, GFRA1, HLA-B, KCTD11, KRT17, LMNB1, LRRN1, MANSC1, MCM5, PAQR5, PDK4, PSMD13, RGS5, SDHA, SEMA3A, SEMA3C, SSH3, STX1A, TLE2, TM4SF1, TNXB, USP43

Column: 41525_2024_418_MOESM1_ESM.pdf-12-ENSG00000144730
Genes (25): ANO9, BASP1, CBX7, CNTFR, CYP4X1, HSD17B6, HTR2C, LRIG1, NPDC1, OPN3, PLEKHA5, PLOD1, PSAT1, PTPN12, RRAS2, RSPO3, SAP25, SCG5, SLITRK6, SSBP2, TACR1, TLL2, USB1, UTP14C, ZDBF2

Column: 41525_2024_418_MOESM1_ESM.pdf-12-IL17RD
Genes (28): ANO9, BASP1, CBX7, CNTFR, CYP4X1, HLA-DPA1, HSD17B6, HTR2C, IER3, LRIG1, NPDC1, OPN3, PLEKHA5, PLOD1, PSAT1, PTPN12, RRAS2, RSPO3, SAP25, SCG5, SLITRK6, SSBP2, TACR1, TLL2, USB1, UTP14C, XK, ZDBF2

Column: 41525_2024_418_MOESM1_ESM.pdf-13-ENSG00000152939
Genes (26): APBB1, ARHGEF33, CCN5, CTTN, DEPDC7, DOCK5, ERRFI1, FBN2, FEZ1, GAPDH, HECW1, IL17RB, IL34, KCNMB1, MPDZ, PAX8, PDE5A, PLAUR, PROB1, SCAND3, SEMA3G, SLC22A3, SLC6A17, SVIP, ZCWPW1, ZNF385D

Column: 41525_2024_418_MOESM1_ESM.pdf-13-MARVELD2
Genes (28): APBB1, ARHGEF33, CCN5, CTTN, DEPDC7, DOCK5, ERRFI1, FBN2, FEZ1, GAPDH, GPSM3, HECW1, IL17RB, IL34, KCNMB1, MPDZ, PAX8, PDE5A, PLAUR, PROB1, SCAND3, SEMA3G, SLC22A3, SLC6A17, SVIP, XK, ZCWPW1, ZNF385D

Column: 41525_2024_418_MOESM1_ESM.pdf-14-ENSG00000165269; 41525_2024_418_MOESM1_ESM.pdf-14-AQP7
Genes (27): A2M, ABCA4, CACNB2, CASP10, CASQ2, CLEC10A, CPNE5, DDIT4, DEPTOR, EVA1A, EYA2, FTH1, FXYD1, HLA-DOB, HRAS, LRRC4B, MMP17, MMP3, P2RX1, PI16, PLPP3, PVRIG, SLC22A14, SPON2, TAF1D, TMEM25, ZNF470

Column: 41525_2024_418_MOESM1_ESM.pdf-15-ENSG00000022267
Genes (27): BCAR1, CHPF, COL14A1, CPXM2, CYP24A1, CYP4F12, FAXDC2, FKBPL, FOXRED2, GON7, GPT2, MAP1B, MET, MKRN3, MSRB3, MYO15B, PHGDH, PLA1A, PYGO1, RCAN2, SCML1, SHE, SORT1, TANC2, TBC1D3D, UCP2, XBP1

Column: 41525_2024_418_MOESM1_ESM.pdf-15-FHL1
Genes (29): BCAR1, BRD2, CHPF, COL14A1, CPXM2, CYP24A1, CYP4F12, FAXDC2, FKBPL, FOXRED2, GON7, GPT2, MAP1B, MET, MKRN3, MSRB3, MYO15B, PHGDH, PLA1A, PYGO1, RCAN2, SCML1, SHE, SORT1, TANC2, TBC1D3D, UCP2, XBP1, XK

Column: 41525_2024_418_MOESM1_ESM.pdf-16-ENSG00000160298
Genes (25): ADGRD1, EFNB1, EMILIN3, FHL5, IGSF1, ITGA9, JPT1, LGI2, LIPE, MGAT3, MMP19, MSH6, MTSS1, MYOCD, RASL11A, RPA2, SH3BGR, TCL1A, TNK1, TRIO, UPB1, WDR76, ZMAT1, ZNF347, ZNF471

Column: 41525_2024_418_MOESM1_ESM.pdf-16-C21orf58
Genes (27): ADGRD1, CTAGE8, EFNB1, EMILIN3, FHL5, IGSF1, ITGA9, JPT1, LGI2, LIPE, MGAT3, MMP19, MSH6, MTSS1, MYOCD, RASL11A, RPA2, SH3BGR, TCL1A, TNK1, TRIO, UPB1, WDR76, XK, ZMAT1, ZNF347, ZNF471

Column: 41525_2024_418_MOESM1_ESM.pdf-17-ENSG00000285376
Genes (28): BMP2, CAV2, CBX5, DUSP5, FAT4, GJA4, IGF1, ITM2A, KIAA1549L, LRRC37A2, MGP, MRGPRF, MSC, MYO1B, NTN4, NUPR1, PDLIM3, PKP3, PYGL, S100A10, SMAD9, SOD3, SORL1, TGFB1, TNS4, TXNDC16, ZNF365, ZYG11A

Column: 41525_2024_418_MOESM1_ESM.pdf-17-DEFB103A
Genes (29): BMP2, CAV2, CBX5, DUSP5, FAT4, GJA4, HLA-F, IGF1, ITM2A, KIAA1549L, LRRC37A2, MGP, MRGPRF, MSC, MYO1B, NTN4, NUPR1, PDLIM3, PKP3, PYGL, S100A10, SMAD9, SOD3, SORL1, TGFB1, TNS4, TXNDC16, ZNF365, ZYG11A

Column: 41525_2024_418_MOESM1_ESM.pdf-18-ENSG00000198046
Genes (26): ACVR1C, ADH1B, ANO1, ANXA8, C1QTNF6, CHDH, EFHD1, ESPL1, EXT2, FABP3, FANCC, FCGBP, KDM7A, MICAL2, MROH2A, NCLN, NRIP2, PDGFB, PLCB4, PODN, RAI2, TACC1, TCP11L1, TGFA, TIFA, TTYH3

Column: 41525_2024_418_MOESM1_ESM.pdf-18-ZNF667
Genes (27): ACVR1C, ADH1B, ANO1, ANXA8, C1QTNF6, CHDH, EFHD1, ESPL1, EXT2, FABP3, FANCC, FCGBP, KDM7A, MICAL2, MROH2A, NCLN, NRIP2, PDGFB, PLCB4, PODN, RAI2, TACC1, TCP11L1, TGFA, TIFA, TTYH3, XK

Column: 41525_2024_418_MOESM1_ESM.pdf-19-ENSG00000241749
Genes (26): ALCAM, BAIAP2L1, C11orf24, C4B, CAPN12, CCBE1, CSDC2, DCLK1, FBXL22, FLVCR2, FOLR3, GIPC2, HLF, KIF24, M1AP, MAGED4B, MCM3, NBEA, PCSK6, PKP2, SERPINI1, TACR2, TMEM47, TOB1, VIPR2, WFDC2

Column: 41525_2024_418_MOESM1_ESM.pdf-19-RPSAP52
Genes (28): ALCAM, BAIAP2L1, C11orf24, C4B, CAPN12, CCBE1, CSDC2, DCLK1, FBXL22, FLVCR2, FOLR3, GIPC2, HLF, KIF24, M1AP, MAGED4B, MCM3, NBEA, PCSK6, PKP2, PRR3, SERPINI1, TACR2, TMEM47, TOB1, VIPR2, WFDC2, XK

Column: 41525_2024_418_MOESM1_ESM.pdf-20-ENSG00000143507
Genes (27): AJAP1, ANK2, ATP12A, CD151, CYP27A1, DACT3, DNER, E2F2, FJX1, HLA-DRB1, LGALS7, NDRG2, NEURL1, PYGM, RBP5, RHOD, SALL2, SERPINE2, SH2D3A, SLC35F3, SNED1, SPIB, SYT7, TMPO, TYMS, WDR91, WSB1

Column: 41525_2024_418_MOESM1_ESM.pdf-20-DUSP10
Genes (28): AJAP1, ANK2, ATP12A, CD151, CYP27A1, DACT3, DNER, E2F2, FJX1, HLA-DRB1, LGALS7, NDRG2, NEURL1, PYGM, RBP5, RHOD, SALL2, SERPINE2, SH2D3A, SLC35F3, SNED1, SPIB, SYT7, TMPO, TYMS, WDR91, WSB1, XK

Column: 41525_2024_418_MOESM1_ESM.pdf-21-ENSG00000211611
Genes (27): APOC2, BHMT2, BRME1, CADM1, CHRM3, CYP3A5, CYREN, DGKI, EGLN3, FBP1, FLII, FLOT1, FNDC11, FXYD5, KLC2, KRABD3, ME3, MMP13, MYO7B, PSIP1, RANBP17, RBPMS, RNF150, SLC8A2, SMDT1, STMN1, TREM1

Column: 41525_2024_418_MOESM1_ESM.pdf-21-IGKV6-21
Genes (28): APOC2, BHMT2, BRME1, CADM1, CHRM3, CYP3A5, CYREN, DGKI, EGLN3, FBP1, FLII, FLOT1, FNDC11, FXYD5, KLC2, KRABD3, LOC102723407, ME3, MMP13, MYO7B, PSIP1, RANBP17, RBPMS, RNF150, SLC8A2, SMDT1, STMN1, TREM1

Column: 41525_2024_418_MOESM1_ESM.pdf-22-ENSG00000227372
Genes (27): ALDH5A1, CALB1, CAND2, CCL19, CCL20, CCNE2, CCNI2, CD44, CD79A, COL4A4, CTSF, DEPP1, DHRS7, DOC2A, FAP, FLRT2, FMO2, LDHA, LOXL2, PDCD6, POPDC2, PRDM6, RAI14, SLC27A5, TMEM38B, TXLNA, ZFPM2

Column: 41525_2024_418_MOESM1_ESM.pdf-22-TP73-AS1
Genes (29): ALDH5A1, CALB1, CAND2, CCL19, CCL20, CCNE2, CCNI2, CD44, CD79A, COL4A4, CTSF, DEPP1, DHRS7, DOC2A, FAP, FCGBP, FLRT2, FMO2, LDHA, LOXL2, MMP11, PDCD6, POPDC2, PRDM6, RAI14, SLC27A5, TMEM38B, TXLNA, ZFPM2

Column: 41525_2024_418_MOESM1_ESM.pdf-23-ENSG00000276536
Genes (25): ADAM12, AMTN, BET1L, CD59, CLIC2, CLSTN1, DCP1B, DTD1, ELMO3, FAM81A, GPC1, LRFN4, MYO10, P4HA1, PCLAF, PCOLCE2, PLCD3, RASGRP2, RDH5, SLC25A4, SRGAP1, TAGLN, THBS4, TRAF4, YIF1A

Column: 41525_2024_418_MOESM1_ESM.pdf-23-HRAS
Genes (26): ADAM12, AMTN, AP2A2, BET1L, CD59, CLIC2, CLSTN1, DCP1B, DTD1, ELMO3, FAM81A, GPC1, LRFN4, MYO10, P4HA1, PCLAF, PCOLCE2, PLCD3, RASGRP2, RDH5, SLC25A4, SRGAP1, TAGLN, THBS4, TRAF4, YIF1A

Column: 41525_2024_418_MOESM1_ESM.pdf-24-ENSG00000258311
Genes (24): ADAMTSL5, ADRA2A, AGRN, B3GNT5, CH25H, F8, FAM107A, GNG7, IL1R2, MAMDC4, MCM6, NAV1, PODNL1, POMGNT2, PRSS23, RERG, SLC26A6, ST6GALNAC4, STAC, TBC1D16, TGIF1, TIPE3, VPS37B, ZNF697

Column: 41525_2024_418_MOESM1_ESM.pdf-24-NA
Genes (26): ADAMTSL5, ADRA2A, AGRN, B3GNT5, CH25H, F8, FAM107A, GNG7, IL1R2, LMNTD2, MAMDC4, MCM6, NAV1, PODNL1, POMGNT2, PRSS23, RERG, SLC26A6, ST6GALNAC4, STAC, TBC1D16, TGIF1, TIPE3, VPS37B, XK, ZNF697

Column: 41525_2024_418_MOESM1_ESM.pdf-25-ENSG00000214530
Genes (23): ACER3, ADAMTS18, CAMK2A, CCDC17, CD22, CFAP58, CSRP1, DHH, DTL, FAM114A1, FBXL2, GLB1L2, IGFBP5, IL11, JAG1, LOC102724560, MED10, PROCR, RPS6KL1, RYR2, SMARCA2, TMCC3, VEGFA

Column: 41525_2024_418_MOESM1_ESM.pdf-25-STARD10
Genes (26): ACER3, ADAMTS18, CAMK2A, CCDC17, CD22, CFAP58, CSRP1, DHH, DTL, FAM114A1, FBXL2, GLB1L2, HLA-DQA1, IGFBP5, IL11, JAG1, MED10, PHLDA2, PROCR, RNH1, RPS6KL1, RYR2, SMARCA2, TMCC3, VEGFA, XK

Column: 41525_2024_418_MOESM1_ESM.pdf-26-ENSG00000138722; 41525_2024_418_MOESM1_ESM.pdf-26-MMRN1
Genes (28): AIF1L, ANGPT1, AVPR2, C4A, CAMK2N1, CREB3L4, DOK4, DTNA, EPS8L2, FADD, FANCG, FGFR1, GPR158, KLF6, MAGEA2, MPP2, MYOM3, PLEK2, PRKAA2, R3HDM4, RIC8A, SEPTIN11, SPESP1, TAF9B, TCEAL9, TNFRSF12A, TTC28, ZNF419

Column: 41525_2024_418_MOESM1_ESM.pdf-27-ENSG00000147509
Genes (12): CALU, CAV1, CCNA1, CDH8, GSTO1, IL24, NRG1, OTUB1, SLCO1A2, STEAP3, TPM2, ZNF214

Column: 41525_2024_418_MOESM1_ESM.pdf-27-RGS20
Genes (13): CALU, CAV1, CCNA1, CDH8, GSTO1, IL24, NRG1, OTUB1, SLCO1A2, STEAP3, TPM2, XK, ZNF214
